Source: Rummagene, which extracts columns of genes from supplementary tables. Genes are given as human symbols even where the study used another organism, and not in the table's order.

Genes (5): CUBN KRIT1 POLR2A POLR2B TUB
Column: per-40-1.nxml--Locus
Caption: the different gene partitions and evolutionary models employed in this study are summarised in **Table 3**  Characteristics of the gene partitions used in this studyConstantRPB2EF-1αITSLSURPB1CAMTUBIGS

Paper: PMC6146640
